Paper: PMC8519817
Gene lists read by software from the paper's tables and supplementary files (Rummagene). Names were converted to human gene symbols, whatever the organism studied; row order is not kept.

Column: 405_2020_6214_MOESM5_ESM.docx-1-Hugo_Symbol
Caption: Supplementary file5 (DOCX 24 kb)
Genes (92): KLK14 CFAP107 WDR87 LCE2D TOX3 PRR4 DSG1 KRTAP9-4 MAGEB16 TDRD15 FTCD DEFB103B SCGB2A1 ZPBP2 PCP4 MUC7 LCE3E CRISP2 INSM1 TAF7L LCE3A GHRH ZMAT4 CT45A5 GP2 LCE2B CIMIP1 LCE1A PSG3 TMEM179 ZBBX FAM133A LCE6A DBX1 KIF1A KRTAP5-4 SPAG6 MSMB SPANXN5 CST5 DEFB103A KRT20 GJB1 ALOX15 KPLCE PPDPFL ARMC3 LCE3D GFY FSTL5 KRTAP3-1 TFF1 LCE3B TMEM212 SAGE1 FAM25C ANKRD66 GFRA3 KASH5 SERPINB12 DYDC1 KPRP SOX14 KRTAP9-8 PRH2 SHH SPINK7 SLC22A8 TFF3 LCE3C NEFH CPLX2 MT4 DNAAF6 DPP10 LCE2A CLPSL1 C9orf152 CFAP95 SLC18A3 SIX3 GBX1 KRT2 PRB3 DDC CLDN3 FABP4 RSPH1 SCGB2A2 APOC3 LCE2C FGF19

Column: 405_2020_6214_MOESM5_ESM.docx-2-Hugo_Symbol
Caption: Supplementary file5 (DOCX 24 kb)
Genes (17): SLC18A3 LCE2B LCE3E SPRR2G SPRR2F PRR9 SHH WFDC12 CLDN17 LCE3D DSG1 KRT1 OTOP3 SPRR2E SPRR2B KRTDAP DEFB4A
